Paper: PMC13728207
Gene lists read by software from the paper's tables and supplementary files (Rummagene). Names were converted to human gene symbols, whatever the organism studied; row order is not kept.

Column: 41467_2026_78885_MOESM1_ESM.pdf-0-Name
Genes (8): CCL2, CCL8, CXCL10, HPRT1, IL12B, IL6, SLC7A11, TNF

Column: 41467_2026_78885_MOESM4_ESM.xlsx-Supplementary_Data_2-gene_symbol
Genes (420): ABTB2, ACOD1, ACSL1, ADAM17, ADAR, ADGRE1, ADM, AGRN, AIM2, AK4, AMPD3, ANKRD1, ANKRD22, ANKRD33B, APOBEC3A, APOL1, APOL2, APOL3, APOL6, AQP9, AREG, ARID5A, ARL5B, ARNT2, ATF3, ATF5, ATRIP, AXL, B4GALT5, BATF, BATF2, BATF3, BCL2A1, BCL3, BHLHE22, BLZF1, BNIP5, BST2, BTG3, C11orf96, C1QTNF1, CAMK1G, CASP7, CCDC194, CCL1, CCL15, CCL2, CCL20, CCL23, CCL3, CCL3L3, CCL4, CCL7, CCL8, CCNA1, CCND2, CCR1, CCRL2, CD274, CD300E, CD38, CD40, CD44, CD69, CD80, CD83, CDC42EP1, CDC42EP2, CDKN1A, CDKN2B, CFB, CFHR3, CGAS, CHAC1, CHI3L2, CHMP5, CHRNA6, CHRNB2, CHST12, CHSY1, CKAP4, CKB, CLCF1, CLEC4D, CLEC4E, CLEC6A, CMPK2, CMTR1, CNP, COXFA4L3, CRLF2, CSF1, CSF2, CSRNP1, CSRP2, CXCL1, CXCL10, CXCL11, CXCL2, CXCL3, CXCL8, CXCL9, CYP19A1, CYP2J2, CYP7B1, DDX60, DDX60L, DEFB1, DEPP1, DHX58, DKK2, DLL4, DNAJA1, DRAM1, DTX3L, DUSP5, DYNLT1, EBI3, EDARADD, EDN1, EGR2, EHD4, EIF2AK2, ELOVL7, EMP1, ENDOD1, EPOP, EPSTI1, ETV7, F3, FAM177A1, FAM3B, FASLG, FBXO6, FFAR2, FFAR3, FJX1, FNDC3B, FOSL1, FOXC1, FPR2, FSCN1, FUT4, FXYD6, G0S2, GADD45B, GADD45G, GBP1, GBP2, GBP3, GBP4, GBP5, GBP7, GCH1, GEM, GJA3, GJB2, GMPR, GPD2, GPR31, GPR88, GREM2, GRHL1, GTPBP2, HAPLN3, HCAR2, HCAR3, HEG1, HELZ2, HERC5, HERC6, HES4, HESX1, HIF1A, HS3ST3B1, HSD11B1, HSH2D, ICAM1, IDO1, IDO2, IFI16, IFI27, IFI44, IFI44L, IFI6, IFIH1, IFIT1, IFIT2, IFIT3, IFIT5, IFITM1, IFITM3, IFNB1, IFNG, IFNLR1, IGFBP4, IL12A, IL12B, IL13, IL15RA, IL1A, IL1B, IL1RAP, IL1RN, IL27, IL36G, IL36RN, IL4I1, IL6, INHBA, IRAK2, IRF1, IRF7, IRS1, ISG15, ISG20, ITGB8, JAG1, JUNB, KCNE5, KCNJ2, KCNN4, KCTD14, KIAA0040, KLF5, KLF6, KLHDC7B, LAG3, LAMB3, LAMP3, LDLR, LGALS3BP, LGALS9, LIF, LILRA5, LONRF1, LPAR1, LRP12, LRRC3, LY6E, LYN, MACC1, MAFF, MAMLD1, MAP1LC3A, MAP3K8, MASTL, MCOLN2, MGLL, MMP14, MOB3C, MREG, MSC, MT2A, MTF1, MUC1, MX1, MX2, MYO10, N4BP1, NABP1, NAMPT, NCS1, NDC80, NECTIN2, NEURL3, NFIL3, NFKB1, NFKB2, NFKBIA, NFKBID, NFKBIZ, NINJ1, NLGN1, NMI, NR4A1, NR4A3, NRIP3, NXPH3, OAS2, OAS3, OASL, OR52N4, OSM, P2RX4, P2RX7, PANX1, PARP10, PARP11, PARP12, PARP14, PARP9, PCGF5, PDGFRL, PFKFB3, PGAP1, PHF11, PI4K2B, PIK3AP1, PIM1, PIM2, PIM3, PLAUR, PLEK, PLSCR1, PMAIP1, PML, PNPT1, PPM1K, PPP1R15A, PRKD2, PRLR, PTGS2, PTX3, PXDC1, RASGEF1B, RASGRP3, RASSF5, RELB, RGL1, RGS1, RGS16, RIGI, RIN2, RIPK2, RNF144B, RNF19B, RNF228, RSAD2, RTCB, RTP4, RUMY1, RUMY2, RUMY4, SAMD9, SAMD9L, SDC4, SERPINB2, SERPINB9, SHISA5, SIGLEC1, SLAMF7, SLC1A3, SLC2A6, SLC31A2, SLC32A1, SLC38A5, SLC41A2, SLC7A5, SLFN12L, SMTNL1, SOBP, SOCS1, SOCS3, SP110, SPATS2L, SPHK1, SPRED2, SPSB1, SQOR, SRC, SRGAP2C, SRSF12, SSTR2, SSTR3, STAP1, STARD4, STAT1, STAT2, STX11, TAP1, TDRD7, TICAM1, TJP2, TLR3, TMEM106A, TMEM140, TMEM150B, TMEM229B, TNF, TNFAIP2, TNFAIP3, TNFAIP6, TNFRSF18, TNFRSF4, TNFRSF9, TNFSF10, TNFSF13B, TNFSF15, TNFSF9, TNIP3, TOR1B, TP53INP2, TRAFD1, TRANK1, TREM1, TREX1, TRIM14, TRIM21, TRIM22, TRIM25, TRIM5, TSPAN13, TUBB2A, TUBB6, UBE2L6, UBE2S, UGP2, UPP1, USP18, USP6NL, VCAM1, WARS1, XAF1, XCL1, ZBP1, ZC3H12A, ZC3H12C, ZCCHC2, ZNFX1

Column: 41467_2026_78885_MOESM6_ESM.xlsx-Class_I-Unnamed_1; 41467_2026_78885_MOESM6_ESM.xlsx-Class_I-Unnamed_7
Genes (29): AR, BHLHE40, CEBPA, CEBPB, CEBPD, CREB1, EGR1, ESR1, ETS1, FOS, FOXL2, HIF1A, IRF1, IRF2, IRF9, JUN, MYC, NFKB1, NFKB2, REL, SP1, SPI1, STAT1, STAT2, STAT3, STAT4, STAT5A, TF, TP53

Column: 41467_2026_78885_MOESM6_ESM.xlsx-Class_II-Unnamed_1; 41467_2026_78885_MOESM6_ESM.xlsx-Class_II-Unnamed_7
Genes (21): BHLHE40, CEBPA, E2F1, EGR1, ESR1, ETS1, FOXP2, GATA3, HIF1A, JUN, MEF2A, MYC, NFKB1, RELA, SP1, STAT1, STAT2, STAT3, TF, TFAP2A, TP53

Column: 41467_2026_78885_MOESM9_ESM.xlsx-Fig_1f-node1
Genes (131): ADAM17, AIM2, AMPD3, AREG, ARNT2, ATF3, AXL, BATF, BATF2, BATF3, BCL2A1, BCL3, CCL1, CCL15, CCL2, CCL20, CCL23, CCL3, CCL3L1, CCL4, CCL7, CCL8, CCNA1, CCND2, CCR1, CCRL2, CD274, CD38, CD40, CD44, CD69, CD80, CD83, CFB, CGAS, CLEC4D, CMPK2, CSF1, CSF2, CXCL1, CXCL10, CXCL11, CXCL2, CXCL3, CXCL8, CXCL9, CYP2J2, DDX60, DHX58, DTX3L, EBI3, EIF2AK2, EPSTI1, FASLG, FOSL1, GADD45B, GBP1, GBP2, GBP5, GJA3, HCAR2, HERC5, HERC6, ICAM1, IDO1, IDO2, IFI27, IFI44, IFI44L, IFI6, IFIH1, IFIT1, IFIT2, IFIT3, IFIT5, IFITM1, IFITM3, IFNB1, IFNG, IFNLR1, IL12A, IL13, IL1A, IL1B, IL1RN, IL6, IRF1, IRF7, IRS1, ISG15, ITGB8, LAG3, LGALS9, LIF, LYN, MAP3K8, MUC1, MX1, MX2, NFKB1, NFKB2, NFKBIA, NMI, OAS2, OAS3, OASL, P2RX4, P2RX7, PARP14, PARP9, PIM1, PLAUR, PML, PTGS2, PTX3, RIGI, RIPK2, RSAD2, RTP4, SOCS1, SOCS3, SRC, STAT1, STAT2, TICAM1, TNF, TNFAIP3, TNFRSF18, TNFRSF4, TNFRSF9, TRIM25

Column: 41467_2026_78885_MOESM9_ESM.xlsx-Fig_1f-node2
Genes (128): BATF2, BATF3, CCL2, CCL20, CCL3, CCL3L1, CCL4, CCL8, CCR1, CCRL2, CD80, CD83, CDKN1A, CDKN2B, CFHR3, CLEC4E, CLEC6A, CSF2, CXCL1, CXCL10, CXCL11, CXCL2, CXCL3, CXCL8, CXCL9, DDX60, DEFB1, DHX58, EIF2AK2, FASLG, GADD45G, GBP2, GBP3, GBP4, GBP5, GJB2, GMPR, HCAR3, HERC5, HERC6, HIF1A, ICAM1, IDO1, IDO2, IFI16, IFI44, IFI44L, IFI6, IFIH1, IFIT1, IFIT2, IFIT3, IFIT5, IFITM1, IFITM3, IFNB1, IFNG, IFNLR1, IL12A, IL12B, IL13, IL1A, IL1B, IL1RAP, IL1RN, IL27, IL4I1, IL6, IRF1, IRF7, IRS1, ISG15, JUNB, LAG3, LAMB3, LGALS9, LIF, MMP14, MUC1, MX1, MX2, NAMPT, NFKB1, NFKB2, NFKBIA, NFKBID, NFKBIZ, OAS2, OAS3, OASL, OSM, P2RX7, PANX1, PARP14, PARP9, PIM2, PMAIP1, PTGS2, RELB, RIGI, RSAD2, RTP4, SAMD9L, SERPINB2, SIGLEC1, SOCS1, SOCS3, SRC, STAT1, STAT2, TICAM1, TLR3, TNF, TNFAIP3, TNFAIP6, TNFRSF4, TNFRSF9, TNFSF10, TNFSF13B, TNFSF9, TNIP3, TRIM25, UBE2L6, USP18, VCAM1, XAF1, XCL1, ZBP1

Column: 41467_2026_78885_MOESM9_ESM.xlsx-Fig_2d-Unnamed_1; 41467_2026_78885_MOESM9_ESM.xlsx-Fig_5a-Unnamed_1; 41467_2026_78885_MOESM9_ESM.xlsx-Fig_6a-Unnamed_1; 41467_2026_78885_MOESM9_ESM.xlsx-Fig_6c-Unnamed_1
Genes (6): CCL2, CCL8, CXCL10, IL12B, IL6, TNF

Column: 41467_2026_78885_MOESM9_ESM.xlsx-Fig5_c-Unnamed_1
Genes (169): ACSL1, ACSL4, ADAM17, ADM, ALCAM, ANKLE2, ARFGAP3, ARHGAP31, ARL8B, ARRDC4, ASAP1, ATF3, B3GNT5, B4GALT5, BASP1, BCAT1, BCL2A1, BHLHE40, BID, BTG3, CCL15, CCL20, CCL3, CCL3L3, CCL4L2, CCRL2, CD109, CD276, CD69, CD83, CDC42EP3, CHST7, CKS2, CPLANE1, CSF2, CTSL, CXCL1, CXCL2, CXCL5, CXCL8, DCUN1D3, DNAJB4, DNAJB9, DNAJC3, DOT1L, DTX4, DUSP1, DYRK3, EAF1, EHD1, EIF1, EIF1B, ELL2, ELOVL7, EPOP, F3, FNIP2, G0S2, GADD45B, GCLM, GJB2, GPR137B, HCAR2, HCAR3, HS3ST3B1, HSPA13, IL1A, IL1B, IL3RA, IL6, INHBA, INSIG1, IRAK2, ITGB8, JAG1, KCNN4, KDM6B, KLF10, KLF9, LCP2, LITAF, LRP12, MAFF, MAFG, MAFK, MAMLD1, MAP2K3, MAP3K8, MAPK6, MAPKAPK2, MELTF, METRNL, MFSD2A, MLLT6, MOB3C, MSC, NAMPT, NCR3LG1, NCS1, NFKB1, NFKB2, NINJ1, NR4A1, NRIP3, NRP1, OSGIN1, OSM, P2RX4, P2RX7, PFKFB3, PIM1, PIM3, PLAUR, PPP1R15A, PSD3, PTGS2, PTPN1, PXDC1, RASGEF1B, RBM47, RDX, RHEB, RILPL2, RIPK2, RNF228, SDC4, SEC61B, SERPINB2, SGPP2, SH3PXD2B, SIRPA, SLC25A28, SLC2A3, SLC43A3, SLC7A1, SLC7A11, SMG9, SMIM3, SMS, SNN, SNX9, SOCS3, SPAG9, SPRED2, SRGN, SRXN1, STBD1, STX11, TLNRD1, TNFSF14, TNIP2, TNIP3, TP53BP2, TREM1, TRIB1, TXN, UBASH3B, UBE2J1, UBTD2, UGCG, UGP2, UPP1, USP12, WTAP, ZC3H12A, ZC3H12C, ZFAND2A, ZHX2, ZNF697

Column: 41467_2026_78885_MOESM9_ESM.xlsx-Fig_5e-node1
Genes (37): ACSL1, ACSL4, ADM, ALCAM, ANKLE2, ASAP1, B3GNT5, BCAT1, BHLHE40, BID, CCL15, CCRL2, CD109, CD276, CDC42EP3, CTSL, DNAJB9, DNAJC3, DOT1L, DUSP1, EAF1, FNIP2, GCLM, HS3ST3B1, IL3RA, KLF10, LRP12, MAFG, MAPK6, NFKB2, NRP1, OSGIN1, RILPL2, SEC61B, SGPP2, SLC7A1, SLC7A11

Column: 41467_2026_78885_MOESM9_ESM.xlsx-Fig_5e-node2
Genes (36): ACSL4, BCAT1, BHLHE40, CD276, CTSL, CXCL5, DNAJC3, ELL2, GCLM, HSPA13, IL3RA, KLF10, MAFG, MAFK, MAPK6, MAPKAPK2, MFSD2A, MLLT6, NCR3LG1, NFKB2, NR4A1, NRP1, OSGIN1, OSM, RHEB, SDC4, SIRPA, SLC7A11, SNX9, SPAG9, SRXN1, TNFSF14, TNIP2, TRIB1, UBE2J1, UGCG

Column: 41467_2026_78885_MOESM9_ESM.xlsx-Fig_7c-Class_I
Genes (29): AR, BHLHE40, CEBPA, CEBPB, CEBPD, CREB1, EGR1, ESR1, ETS1, FOS, FOXL2, HIF1A, IRF1, IRF2, IRF9, JUN, MYC, NFKB1, NFKB2, REL, RELA, SP1, SPI1, STAT1, STAT2, STAT3, STAT4, STAT5A, TP53

Column: 41467_2026_78885_MOESM9_ESM.xlsx-Fig_7c-Class_II
Genes (20): BHLHE40, CEBPA, E2F1, EGR1, ESR1, ETS1, FOXP2, GATA3, HIF1A, JUN, MEF2A, MYC, NFKB1, RELA, SP1, STAT1, STAT2, STAT3, TFAP2A, TP53

Column: 41467_2026_78885_MOESM9_ESM.xlsx-Fig_7g-Unnamed_1
Genes (6): CCL2, CCL8, IL6, STAT1, STAT2, TNF

Column: 41467_2026_78885_MOESM9_ESM.xlsx-Supplementary_Fig_2c-ext_gene
Genes (7): CD14, CX3CR1, FCGR3A, HLA-DRA, LYZ, S100A8, S100A9
